Gene lists read by software from the paper's tables and supplementary files (Rummagene). Names were converted to human gene symbols, whatever the organism studied; row order is not kept.

Genes (46): A2M, ACO1, ALDOC, APOB, AURKA, CD63, CEP55, CLSPN, COXFA4L2, DLC1, DSC2, EDIL3, ENO2, EWSR1, FES, FOSL1, FTH1, FTL, GABARAPL2, GPR39, HGFAC, ITIH3, LAPTM4A, LRFN5, MAPK13, MFGE8, MGLL, MIF, NPC1, PDK1, PENK, PODXL, QPRT, RPTN, SDCBP, SKA2, SLC16A3, SLC2A1, SLC38A2, SORT1, STEAP1, TGFBI, TSPAN3, TSPAN6, WDHD1, ZNF185
Column: cells-10-02872.nxml--Protein
Caption: effect was evidenced for collagen proteins, which were mostly downregulated in the hypoxia group (**Table 4**)  Proteomic data outlining the effects of hypoxic incubation on hFPT collagen contents as compared to normoxia incubation, presented for each selected collagen type as the corresponding log2 FC value. Threshold values for statistical significance determination were specified at −0.9 for downregulation and at 0.9 for upregulation and an FDR significance threshold value was specified at ≤0.01. FC, fold change; FDR, false discovery rate; hFPT, human fetal progenitor tenocytesCOL1A1COL12A1COL1A2COL3A1COL4A1COL5A1COL5A2COL14A1COL18A1COL11A1COL6A6COL16A1COL6A1COL6A3COL2A1COL8A1

Genes (41): ADH1B, ALDH18A1, ALDH1L2, ALDH3A1, ALPL, BID, CBS, CEND1, COL12A1, COL14A1, COL1A1, COL1A2, COL3A1, COL4A1, COL5A1, COL5A2, COXFA4, CTHRC1, DMD, ENPP2, FGF1, FKBP10, FKBP11, FKBP9, FUCA1, GPC4, GPD1, LSAMP, NQO1, NTRK2, PDIA5, PPIC, PPM1L, PSAT1, PYCR1, SERPINI1, SLC25A20, TLE4, TMOD1, UBQLN1, UCHL1
Column: cells-10-02872.nxml--Accession

Genes (16): COL11A1, COL12A1, COL14A1, COL16A1, COL18A1, COL1A1, COL1A2, COL2A1, COL3A1, COL4A1, COL5A1, COL5A2, COL6A1, COL6A3, COL6A6, COL8A1
Column: cells-10-02872.nxml--Collagen_Types

Paper: PMC8616528
